Paper: PMC10802827
Source: Rummagene, which extracts columns of genes from supplementary tables. Genes are given as human symbols even where the study used another organism, and not in the table's order.

Column: 1415-4757-GMB-46-03-s1-e20230140.nxml-Table_1_--Gene
Genes (7): ARNT, EGLN2, EPAS1, HIF1A, HIF3A, VEGFA, VHL

Column: 1415-4757-GMB-46-03-s1-e20230140-s1.pdf-1-Unnamed_0
Genes (5): EGLN2, EGLN3, EPAS1, HIF1A, HIF1AN

Column: 1415-4757-GMB-46-03-s1-e20230140-s3.pdf-0-Gene_Name; 1415-4757-GMB-46-03-s1-e20230140-s3.pdf-1-Gene_Name; 1415-4757-GMB-46-03-s1-e20230140-s3.pdf-2-Gene_Name; 1415-4757-GMB-46-03-s1-e20230140-s3.pdf-3-Gene_Name; 1415-4757-GMB-46-03-s1-e20230140-s3.pdf-4-Gene_Name; and 6 more
Genes (11): ARNT, ARNT2, EGLN1, EGLN2, EGLN3, EPAS1, HIF1A, HIF1AN, HIF3A, VEGFA, VHL

Column: 1415-4757-GMB-46-03-s1-e20230140-s7.pdf-0-Unnamed_0
Genes (6): ARNT, EPAS1, HIF1A, HIF1AN, HIF3A, VHL
